Paper: PMC13673438
Gene lists read by software from the paper's tables and supplementary files (Rummagene). Names were converted to human gene symbols, whatever the organism studied; row order is not kept.

Column: CCHTS-29-11-1598_SD1.pdf-2-Gene_1
Genes (28): AKR1C2 ESR2 CDK2 CYP1A2 HSD17B3 AR TTR HDAC4 GSTP1 PTPN1 HSD17B1 S1PR2 ABCB1 PPARG ESR1 PPIA F2 RELA PLA2G1B PTGS2 DNMT1 ABCG2 THRB AHR MMP13 RIPK2 ALOX15 ALOX5

Column: CCHTS-29-11-1598_SD1.pdf-3-PIM1
Genes (11): MIF PTGS1 CYP19A1 CDC25B DUSP3 MAOB CA1 CA12 BCHE CA9 TLR9

Column: CCHTS-29-11-1598_SD1.pdf-3-APOBEC3G
Genes (13): CTSD MAPK1 CHRM4 CASP3 CTSG MAPK10 PLA2G2A MMP3 PTGER2 PNP HSP90AA1 AKR1C3 KIF11

Column: CCHTS-29-11-1598_SD1.pdf-4-Gene
Genes (22): PPARG AKT1 JUN SRC NOS3 TNF GAPDH CASP3 RELA ALB EGFR HSP90AA1 RXRA ESR1 MAPK14 MAPK8 APP IL1B VEGFA MMP9 MAPK1 SIRT1

Column: CCHTS-29-11-1598_SD1.pdf-4-Gene_1
Genes (22): RAC1 ICAM1 PTGS2 HDAC3 KDR IL10 RXRB NOS2 PPARA IL2 PLG FOS IL4 HSPA8 PTPRC AR FYN PLCG1 CDK2 F2 CAT TLR2

Column: CCHTS-29-11-1598_SD1.pdf-4-Gene_2
Genes (22): MMP1 APOA1 SOD1 NFE2L2 RARB HDAC2 IFNB1 MPO ACE HMGB1 RARA TERT ESR2 PGR FEN1 CHEK1 IGF1R PRKCD RARG CCNA2 AKR1C3 HSPA5
